Paper: PMC9652151
Source: Rummagene, which extracts columns of genes from supplementary tables. Genes are given as human symbols even where the study used another organism, and not in the table's order.

Column: 41551_2022_899_MOESM6_ESM.xlsx-Sheet_1_-_celltype_merge-Gene_names
Caption: gene expression changes in our model with previously identified clusters of intestinal cell-type gene markers4**3**  Gene expression of different cell-type markers
Genes (701): AADAC, ABCG2, ACAA1, ACE, ACE2, ACSL5, ACTL6A, ACY3, ADD3, ADGRG4, ADIRF, AGPAT2, AKR1A1, AKR7A3, ALDH1B1, ALDOA, ALDOB, ALPI, AMN, ANAPC11, ANP32E, ANPEP, AOC1, APOA1, APOA4, APOB, APOC3, APP, AQP1, AQP3, AREG, ARHGAP11B, ARID5B, ARL4A, ARL6IP1, ARPC5, ASCL2, ASF1B, ASPH, ASPM, ASS1, ATF3, ATOH1, ATOX1, ATP1A1, ATP6V0B, AURKB, B2M, BAALC, BCAS1, BCL2L12, BCL7C, BEST4, BEX1, BEX2, BEX4, BID, BIN1, BIRC3, BIRC5, BLOC1S1, BLVRB, BNIP3, BOLA3, BTG2, BUB3, BZW2, CA4, CA7, CACNA1A, CACYBP, CADPS, CALM1, CAMK2N1, CARD16, CASP1, CBR1, CBX5, CCDC14, CCNA2, CCNB1, CCNB2, CCT4, CCT5, CCT6A, CCT7, CD59, CD63, CD74, CD93, CD99, CDC20, CDCA8, CDHR2, CDHR5, CDK1, CDK4, CDKN1A, CDKN3, CDT1, CEACAM5, CENPF, CENPH, CENPK, CENPM, CENPN, CENPU, CENPW, CEP57, CES1, CFDP1, CFTR, CHCHD10, CHGA, CHGB, CHMP2A, CIDEB, CIDEC, CIRBP, CKAP2, CKLF, CKS1B, CKS2, CLCA1, CLDN3, CMBL, CMIP, CMSS1, CNDP2, CNN3, COA3, COXFA4, CPE, CPO, CRACR2A, CREB3L1, CREB3L3, CRIP1, CRYBA2, CST3, CTNNAL1, CTSD, CTSS, CUBN, CYB5A, CYBRD1, CYP2D6, CYP3A4, CYP3A5, CYP4F2, DAZAP1, DCTPP1, DDX21, DDX39A, DGAT1, DHDH, DHFR, DHRS7, DKC1, DNAJA1, DNAJC12, DNAJC9, DNASE1, DNASE2, DNMT1, DNPH1, DPEP1, DPYSL2, DTYMK, DYNLL1, EDF1, EEF1E1, EEF2, EGR1, EID1, EIF1AX, EIF2S2, EIF3D, EIF3F, EIF3H, EIF3M, EIF4EBP1, ELAVL1, EML4, ENPEP, ENPP2, ERH, ERICH4, ERLN, ESD, ESPN, ETS2, EXD3, EZH2, EZR, FABP1, FABP2, FABP5, FABP6, FAM107B, FARSB, FBP1, FBXW5, FCGBP, FCGRT, FEN1, FERMT1, FEV, FKBP1A, FOS, FOSB, FOXA3, FOXM1, FOXP1, FTH1, FTL, FUOM, G3BP1, GABARAP, GCH1, GCHFR, GDA, GDF15, GFER, GGCT, GGH, GINS2, GLIPR2, GLRX, GLRX5, GLUL, GMNN, GNL3, GPD1, GPR160, GPSM2, GPX4, GRN, GSN, GSS, GSTA1, GTSE1, GUCA2A, GUCY2C, GUK1, H1-10, H2AX, H2AZ2, H3-3B, H4C3, HACD3, HAUS1, HDAC2, HEBP1, HELLS, HEPACAM2, HES1, HES4, HHLA2, HIPK2, HLA-A, HLA-C, HLA-DQB1, HLA-DRA, HLA-DRB1, HLA-DRB5, HMGB3, HMGN5, HMMR, HNRNPAB, HNRNPDL, HNRNPF, HNRNPR, HNRNPU, HOPX, HP1BP3, HPCAL1, HPRT1, HRCT1, HSD17B11, HSPB1, HSPE1, ID1, ID2, IER2, IFI27, IFITM2, IGFBP2, IL32, ILF2, ILF3, IMPA2, INSM1, IRF2BP2, ISG15, ITGA6, ITGB3BP, ITLN1, ITM2C, ITPRID2, JUNB, KCTD12, KDELR2, KHDRBS1, KHK, KIF20B, KIF22, KIFC1, KLF4, KLF5, KLK11, KLK12, KPNA2, KPNB1, KRT19, KRT8, KTN1, LAMTOR4, LBR, LDHA, LEAP2, LGALS2, LGALS3, LGALS3BP, LGR5, LMNA, LMNB1, LRRC26, LUC7L3, LXN, LYPD8, LYZ, MACROD1, MACROH2A1, MAD2L1, MAF, MAGOH, MALL, MAZ, MB, MCM3, MCM4, MCM5, MCM7, MDK, MEP1A, MEP1B, MFSD2A, MGAM, MGLL, MICOS10, MIF, MIS18A, MIS18BP1, MISP, MKI67, MLPH, MME, MPHOSPH6, MPST, MRPL11, MRPL12, MRPL3, MRPL37, MRPL4, MRPL51, MRPS35, MS4A10, MS4A8, MT1E, MT1G, MT1H, MT1M, MT1X, MT2A, MTDH, MTTP, MUC17, MVP, MYADM, MYBL2, MYC, MYL12B, MYL6, MYL6B, MYO1A, MZT2A, NAA38, NAALADL1, NACA2, NAE1, NANS, NAPRT, NASP, NBPF14, NDUFAB1, NDUFB11, NDUFV1, NEURL1, NEUROD1, NFIC, NHERF1, NKX2-2, NME4, NOB1, NONO, NOP56, NOP58, NOTCH2, NOVA1, NPDC1, NPW, NUCB1, NUDCD2, NUDT1, NUDT16, NUDT21, NUF2, NUSAP1, OAT, OAZ1, OLA1, ORC6, OTOP2, PA2G4, PAFAH1B3, PAICS, PARK7, PARP1, PAX6, PBK, PCK1, PCK2, PCNA, PCSK1, PCSK1N, PDHA1, PDIA4, PDIA6, PDK4, PDLIM4, PDZK1, PDZK1IP1, PEBP1, PEMT, PEPD, PFDN5, PFN1, PHB1, PHGR1, PIK3R1, PKM, PKP2, PLA2G12A, PLA2G2A, PLAAT4, PLAC8, PMP22, POLD2, POLE3, POLR2G, PPDPF, PPIF, PPIH, PPM1G, PPP1R14D, PRAP1, PRC1, PRDX3, PRDX4, PRDX5, PRKDC, PRMT1, PROM1, PROX1, PRPS2, PRR13, PRSS3, PSIP1, PSMB5, PSMD14, PSME2, PSMG1, PTGES3, PTGR1, PTMS, PTTG1, PYCARD, QDPR, QSOX1, QTRT1, RAB27A, RAB3C, RAD21, RAD51AP1, RAP1GAP, RAP1GAP2, RBBP4, RBBP7, RBMX2, RBP2, RCN1, RCN2, REEP6, REG1B, REG4, REP15, RFC3, RFX6, RGS2, RHEB, RHOC, RHOV, RNASE12, RNASE13, RNASEH2A, RNASEH2B, RNASET2, RNF186, RNF43, RNPS1, RPA3, RPIA, RPN2, RPS4Y1, RRBP1, RRM1, RRM2, RSL1D1, RSL24D1, RTN4, S100A10, S100A11, S100A14, S100A6, SAC3D1, SAE1, SAT1, SAT2, SCG2, SCG3, SCG5, SCGN, SCIN, SCNN1A, SCT, SDCBP2, SDHAF3, SEC11C, SELENBP1, SEMA3B, SERF2, SERPINA1, SFPQ, SGK1, SH3BGRL3, SHMT2, SI, SIVA1, SKA2, SLBP, SLC10A2, SLC15A1, SLC26A3, SLC29A4, SLC38A11, SLC39A5, SLC51A, SLC51B, SLC5A1, SLC5A12, SLC67A1, SLC6A19, SLC6A8, SLC7A7, SLC7A9, SMAGP, SMARCC1, SMC1A, SMC2, SMC4, SMIM14, SMIM24, SMOC2, SMPDL3A, SNAP25, SNRNP25, SNRPA, SNRPG, SOX9, SPC25, SPDEF, SPIB, SPINK4, SPINT1, SRI, SRPK1, SRSF10, SRSF2, SRSF3, SRSF9, SSB, SSR4, SSRP1, ST13, ST6GALNAC1, SULT1A1, SULT1A2, SULT1E1, SUPT16H, SYNCRIP, SYNE2, SYNGR2, SYPL1, SYT13, SYTL2, TACC3, TAF9, TCEA3, TCN2, TDP2, TFAM, TFDP1, TFF3, TFRC, TGIF1, THRAP3, TIMP1, TK1, TLE5, TM4SF20, TM4SF4, TM4SF5, TM6SF2, TM9SF3, TMBIM6, TMEM120A, TMEM176A, TMEM176B, TMEM220, TMEM37, TMEM63A, TMEM92, TMEM97, TMIGD1, TMPO, TMSB10, TOMM40, TOP2A, TP53, TPD52, TPGS2, TPH1, TPRKB, TPSG1, TPX2, TRA2B, TRAP1, TRIM28, TRMT112, TSPAN13, TTR, TUBA1A, TUBA1B, TUBB, TUBB4B, TUFM, TXN, TYMS, UBC, UBE2C, UBE2I, UBE2S, UBE2T, UCN3, UCP2, UQCC2, USP1, VAMP2, VAMP8, VIL1, VPS29, VRK1, VWA5B2, XBP1, XPNPEP2, XPO1, XRCC5, XRCC6, YWHAE, YWHAQ, YWHAZ, ZBTB38, ZFP36L1, ZG16B, ZKSCAN1, ZNF428, ZNF703, ZNF706, ZNF814, ZWINT

Column: 41551_2022_899_MOESM11_ESM.xlsx-Sheet1-Unnamed_0
Genes (8): ANPEP, CYP27A1, MEP1B, RBP2, SLC2A2, SLC2A5, SLC36A1, XPNPEP2

Column: 41551_2022_899_MOESM13_ESM.xlsx-Sheet1-Unnamed_0
Genes (5): CIDEB, CIDEC, CREB3L3, FABP1, PCK1

Column: 41551_2022_899_MOESM4_ESM.xlsx-publication_tables-EED_Con_vs_Healthy_Con
Caption: living human intestine when cultured on-chip under continuous flow with peristalsis-like mechanical deformations28 (Fig. **1**)  Comparison of gene-expression data between healthy and EED, control or −N/−T chips
Genes (257): ABCA7, ABHD4, ABO, ACCS, ADAM28, ADAMTS9, ADGRE5, ADGRL2, ADH6, ADNP2, AFAP1L2, AIFM2, AKR1E2, ANO1, ANO3, ANO5, ANO9, ANXA13, APIP, APOB, AQP7, ARHGEF35, ARL17B, ARSJ, ASAH2, ASAH2B, ATP6V0A1, B3GNT7, BBOF1, BCL2L14, BST1, CACNA2D1, CAPN3, CATSPERB, CCDC167, CDHR5, CELF2, CFB, CFI, CFTR, CHAD, CHRAC1, CIITA, CLCA1, CLDN10, CLOCK, CLPTM1, CLU, CNKSR1, CPT1B, CRACR2A, CSF1, CTSH, CXCL5, CYP3A7, CYP4F11, CYP4V2, DAB2, DCLK2, DDX43, DEPDC4, DHRS7, DMRTA1, DNAH3, DNAJA4, DPP4, DSEL, EDEM1, EFNA1, ELAPOR2, ENAM, ENOSF1, ENOX2, ENPP7, ENTPD5, EPB41L3, F11, FABP12, FAIM, FAM3B, FAM90A1, FAR2, FAS, FBXO27, FGFBP1, GABRE, GASK1B, GC, GLIPR1, GLIS3, GLRB, GLS, GNAZ, GSTM2, GSTM3, GSTM4, GSTO1, GSTO2, GTSF1, HABP2, HHLA1, HIBCH, HLA-DPA1, HMSD, HTR1D, ID1, IFI16, IFI27, IL1R2, ITLN1, KCNE3, KCNJ13, KCNS3, KLK1, KLK10, KLK7, KRT23, LCN2, LETM2, LIN7A, LOXL1, LRAT, LRG1, LRPAP1, LRRTM1, LSAMP, LTB, LUM, LYNX1-SLURP2, MAF, MAL, MAN1A1, MATN2, MBOAT2, MCOLN3, MITF, MLXIPL, MME, MMP7, MOCOS, MPP7, MRPL23, MS4A8, MSI1, MSMB, MT1A, MT1B, MT1F, MT1H, MT1M, MT1X, MT2A, MTTP, MUC20, MUC5AC, MVB12B, MYO7B, NABP1, NBPF1, NBPF9, NMU, NPC1L1, NPY4R, NQO2, NRG4, NT5C3B, NUDT2, PDE3B, PDE4C, PDPR, PHLDB2, PIGR, PLA2G7, PLAAT2, PLEK2, PLEKHG5, POU2F3, POU3F2, PPARGC1A, PPIL3, PPT2, PRLR, PRMT8, PROCR, PRSS2, PSCA, PTGR2, PYGL, QKI, RAB3D, RASSF2, RCAN2, REG3A, RGPD1, RGPD2, RGPD4, RGPD6, RHBDL2, RNASEH2B, RNF130, RPL22L1, S100A4, SCGB2A1, SEMA3F, SEMG1, SERPINA6, SLC19A3, SLC22A3, SLC28A3, SLC39A14, SLC5A1, SLCO2B1, SORD, SOX6, SPTLC3, SSTR1, ST3GAL1, ST6GALNAC3, STAP2, STEAP3, STOX1, SULT2A1, SYNPO, TAPBPL, TAS2R50, TCN1, TDRD9, TDRP, TEX9, TFF2, TIMP1, TINAG, TLR6, TMEM220, TMEM229A, TMEM253, TMPRSS3, TMT1B, TNNC1, TPK1, TPPP, TTR, TXNDC5, UNC93A, VGLL1, VKORC1, VNN1, WASF3, XKR9, XKRX, XRRA1, ZC3H12C, ZNF253, ZNF626, ZNF704, ZNF829, ZPLD1

Column: 41551_2022_899_MOESM4_ESM.xlsx-publication_tables-Healthy_-N_-T_vs_Healthy_Con
Genes (631): AARS1, ABCA1, ABCA13, ABCA3, ABL1, ACAT2, ACE2, ACER2, ACKR4, ACOT2, ACSL1, ACSM3, ACSS2, ACTA2, ACVR1C, ADGRG1, ADI1, ADIRF, AGL, AGMAT, AIFM2, AJUBA, AKAP7, AKR1C2, ALDH1B1, ALDH1L1, ALDH1L2, ALDH3A1, ALDOC, ALKBH8, AMACR, ANAPC1, ANK1, ANKFN1, ANKH, ANKRA2, ANKRD29, ANKRD30B, ANKRD6, ANO1, ANXA13, ANXA5, APBB2, APC, APLF, APOBEC1, APOC1, APOL6, AQP10, ARHGEF10L, ARMCX1, ARSL, ASIC1, ASNS, ASS1, ASXL3, ATE1, ATF4, ATIC, ATP13A4, ATP1B4, ATP8A1, ATP8B2, AVEN, BAAT, BARX2, BCAT1, BCKDHA, BEND3, BHLHE40, BIRC3, BIRC6, BLTP3A, BORCS5, BPIFB1, BUD31, CACNA1D, CACNA2D1, CAD, CADPS, CAPN9, CARD16, CARS1, CASP1, CASP5, CASP8, CBS, CBX4, CCDC144A, CCDC51, CCDC59, CCL20, CCNB1IP1, CCND2, CCPG1, CD22, CD36, CDA, CDKL1, CDNF, CDX1, CDYL2, CEBPG, CEP126, CEP57, CERK, CHAC1, CHAD, CHCHD4, CHN2, CIB2, CIDEB, CKAP4, CLDN18, CLIC4, CLUH, CLYBL, CNDP1, CNNM1, COG5, COPG2, COX18, COX7A2L, COXFA4L2, CPA2, CPE, CREBRF, CRYL1, CSF1, CSGALNACT2, CTH, CTSO, CXCR4, CYC1, CYFIP2, DBN1, DBNDD2, DCDC2, DCLRE1B, DCPS, DCUN1D2, DDIT3, DDIT4, DEFB4B, DENND6B, DEPTOR, DESI1, DET1, DFFB, DHRS9, DHX33, DKK1, DNAI3, DNAI7, DNAJA3, DNASE2, DRAM1, DSG3, DYNC1H1, DZIP3, E2F5, EDA2R, EFHC2, EFNA5, EGLN3, EIF2S2, EIF3F, EIF4EBP1, EIF6, ELP3, ENAH, EPHB2, EPPK1, EPRS1, ERAP2, ERN1, ERP27, EXOSC5, EXOSC8, F2RL2, FADS2, FAH, FAM131B, FAM171A1, FAM177B, FARSB, FASTKD2, FAXDC2, FBRSL1, FBXL17, FBXO25, FCHSD2, FDPS, FKTN, FXN, FZD6, G0S2, GAB2, GABBR1, GAS2L3, GASK1B, GATM, GCNT4, GFM1, GFPT1, GGACT, GKN2, GLRX2, GLUL, GNAZ, GPC4, GPR143, GPR87, GPT2, GPX3, GRB10, GRPEL2, GSAP, GSTM1, GSTM2, GSTM4, GSTM5, GSTZ1, GUCA2B, GYG2, H6PD, HABP2, HBEGF, HEATR1, HERPUD1, HEXA, HHLA2, HKDC1, HLCS, HMGCS1, HOMER2, HSPA13, HSPA9, HSPG2, HUWE1, IARS1, ID3, IDH2, IFI27, IFNE, IFRD1, IFT38, IGFBP1, INSIG1, INSL6, IRAK2, IRF8, ITGB4, JADE2, JDP2, JMY, KBTBD11, KCNG1, KCNIP3, KCNJ3, KCNK15, KCNQ1, KCNS3, KIF21B, KIZ, KLF11, KLHL5, KLHL8, KLK7, KLLN, LAMB1, LAMC1, LARS1, LCN2, LDLRAD3, LEAP2, LIFR, LONP1, LONRF1, LONRF3, LOXL1, LRATD2, LRIG3, LRP4, LRPPRC, LRRC31, LRRC8D, LRRIQ1, LSS, LTO1, LYPD6B, MAK16, MAOA, MAP2K5, MAPKAPK3, MAT1A, MBNL2, MCF2L, MDM2, MEF2C, METAP1D, METTL4, METTL8, MFGE8, MICALL1, MKKS, MMP1, MOCOS, MOCS1, MOSPD1, MR1, MRPL15, MRPL23, MRPL39, MRPL40, MRPS18B, MRPS22, MSI1, MSMB, MSMO1, MT1E, MT1F, MT1G, MT1H, MT1M, MT1X, MTA1, MTHFD1L, MTHFD2, MTIF2, MTO1, MTR, MUC20, MUC5AC, MXRA5, MYO10, NAA10, NAALADL2, NCOR2, NEB, NEDD4, NEK3, NFE2L3, NFIC, NFIX, NHERF4, NIBAN1, NMUR2, NOA1, NOB1, NOX1, NPRL3, NPY4R, NR1H4, NRP1, NRP2, NSMAF, NTF3, NUDT19, NUDT3, NUFIP1, OR14C36, ORC3, OSBP2, P3H2, P4HA1, PADI2, PADI4, PALM2AKAP2, PAPSS2, PCCA, PCK1, PCK2, PDAP1, PDCD11, PDE3B, PDGFA, PDK2, PDSS1, PGPEP1, PHB2, PHGDH, PIGL, PIH1D1, PIK3C2G, PIK3R1, PIM1, PITPNC1, PITPNM3, PKIG, PLAGL1, PLAU, PLCL2, PLEC, PLEKHG3, PLOD2, PLSCR5, PMAIP1, PNCK, PNMA1, PNPLA1, POFUT1, POLR1A, POPDC1, PPIL3, PPL, PPP1R1B, PPP1R36, PRDM1, PRKAB1, PRKAR1B, PRKCB, PRKCH, PRKDC, PRLR, PRMT3, PRSS2, PSAT1, PSCA, PSD4, PSPH, PSTPIP2, PTGES3L-AARSD1, PTPN14, PTPN22, PTPRB, PTPRG, PTPRM, PTPRU, PYCR1, PYGB, PYROXD1, QRSL1, R3HCC1, R3HDM2, RAB15, RAB31, RAB3B, RAP1GAP2, RARB, RASGRF2, RASGRP1, RASL11A, RBM43, RBMS1, RBPMS2, RCN1, REG3A, REP15, REV3L, RGMB, RHBDD1, RHOBTB3, RHOQ, RIN3, RNASE1, RNF130, RNF144B, RNF180, RNF217, RNLS, RNMT, ROBO1, ROPN1L, ROR1, RORA, RPF2, RPS4Y1, RPS6KA2, RPTOR, RPUSD4, RRS1, RSL24D1, SAMD9, SARM1, SC5D, SCD, SCGN, SCMH1, SCRN1, SCUBE2, SDE2, SEMA3E, SEMA4C, SEMA6C, SENP8, SEPSECS, SERPINA3, SERPINB2, SERPINB7, SESN2, SFRP5, SFXN4, SH2B3, SHMT2, SIAH1, SLC11A2, SLC16A3, SLC16A7, SLC1A4, SLC1A5, SLC25A10, SLC25A26, SLC25A36, SLC25A43, SLC25A45, SLC26A9, SLC28A1, SLC34A2, SLC35F2, SLC38A1, SLC38A3, SLC3A2, SLC43A1, SLC6A12, SLC6A9, SLC7A1, SLC7A11, SLC7A2, SLC7A5, SLC7A6, SLC9A4, SLFN5, SMARCA2, SMCHD1, SMIM19, SMIM20, SNPH, SNTB1, SOAT1, SORBS2, SPIRE1, SQLE, SRBD1, SRD5A1, ST6GALNAC3, ST8SIA6, STC2, SULF2, SULT1B1, SUPV3L1, SYBU, TACC2, TACO1, TANC2, TARS1, TBC1D16, TBC1D24, TBL1X, TCEA3, TCN1, TCN2, TCP11L2, TEX2, TEX30, TFB2M, TFF1, TFF2, TGM2, THEM4, THSD4, TIMM44, TINAG, TK2, TMC6, TMEM156, TMEM182, TMPRSS3, TNFAIP3, TNFRSF10D, TP53, TPD52L1, TRAP1, TRAPPC2L, TRHDE, TRIAP1, TRIB3, TRRAP, TRUB2, TSC22D3, TSPAN16, TTC27, TTC39B, TUBE1, TYRO3, UBE2E2, UGT2B11, UGT2B28, UGT3A1, UNC93A, UROS, USP42, UTP15, UTP20, VILL, VLDLR, VSIG1, VSIG2, VWA2, VWA8, WARS1, WDR12, WDR18, WDR43, WDR45, WDR72, WDR74, XPOT, YARS1, YARS2, ZBTB10, ZBTB25, ZBTB37, ZC3H6, ZFAND1, ZFP62, ZFP69B, ZFR, ZHX2, ZMAT3, ZMYND12, ZNF239, ZNF25, ZNF425, ZNF442, ZNF460, ZNF566, ZNF618, ZNF805, ZSWIM7, ZZZ3

Column: 41551_2022_899_MOESM4_ESM.xlsx-publication_tables-EED_-N_-T_vs_EED_Con
Genes (902): A1CF, AADAC, AADAT, AARS1, ABCA5, ABCC2, ABCC3, ABCG1, ABCG2, ABHD5, ABHD6, ACAD8, ACAT2, ACE2, ACER2, ACKR4, ACOT11, ACOX2, ACSF2, ACSL1, ACSM3, ACSS2, ACVR1C, ADAMTSL4, ADAR, ADD3, ADGRG1, ADGRL3, ADH1A, ADH4, ADI1, ADIRF, ADM, AGMO, AGPAT2, AGR3, AHCYL2, AJUBA, AKR1B1, AKR1B10, AKR1B15, AKR7A2, AKR7A3, ALDH1B1, ALDH1L1, ALDH1L2, ALDH3A1, ALDOB, ALDOC, ALKBH8, ANG, ANGPT2, ANGPTL4, ANKRD29, ANKRD6, ANO3, ANPEP, ANXA13, ANXA9, APBB2, APOA1, APOB, APOBEC1, APOBEC3B, APOBEC3C, APOC2, APOC3, APOL1, APOL4, AQP10, AQP11, AQP12A, AQP3, AQP7, ARHGAP23, ARHGAP42, ARHGEF10L, ARHGEF38, ARL14, ARRDC3, ARSD, ARSL, ASAH2, ASAP1, ASIC1, ASNS, ASS1, ATF4, ATP13A4, ATP4B, ATP6V1E2, AURKC, BANK1, BARHL1, BARX2, BCAT1, BCKDHA, BCL11A, BCO1, BDKRB2, BEST1, BHLHE40, BMP2, BMP4, BMP8A, BMP8B, BPIFB1, BPNT1, BTC, BTNL3, BTNL8, C3, CA1, CA2, CACNA2D1, CACNA2D3, CADPS, CALB2, CAPN3, CAPN9, CARD16, CARS1, CASP1, CASP5, CASR, CBR1, CBS, CCDC149, CCDC92, CCL2, CCL20, CCL23, CCND2, CCNG2, CCPG1, CD1B, CD36, CD5L, CD68, CD74, CDA, CDC16, CDCA3, CDH3, CDHR2, CDHR5, CDK6, CDKN1B, CEACAM18, CEACAM20, CEACAM6, CELF2, CEP290, CEP57, CFAP70, CFB, CFI, CHAC1, CHD4, CHN1, CHST5, CIAO2B, CIDEB, CIDEC, CIITA, CIRBP, CLDN18, CLDN23, CLIC4, CLIC5, CLIC6, CNDP1, CNIH4, COBLL1, COL17A1, COL18A1, COL6A1, COLGALT2, COPG2, COXFA4L2, CPAP, CPE, CPM, CPQ, CPVL, CRACR2A, CREB3L3, CRIP1, CSF1, CSRP2, CTH, CTNNAL1, CTSV, CUEDC1, CXCL1, CXCL14, CXCL5, CXCL6, CYFIP2, CYP27A1, CYP2C18, CYP3A4, CYP3A5, CYP3A7, CYP4F11, CYP4F2, CYP4X1, DAGLA, DBN1, DCP1B, DDIT3, DDIT4, DDX10, DDX42, DDX43, DDX60, DDX60L, DEPDC1B, DEPTOR, DGAT2, DHRS11, DHRS9, DHX9, DIPK1A, DIS3L2, DISP1, DKK1, DLG4, DMD, DMTN, DNAJC10, DNAL1, DNASE1, DNASE2, DNMT3B, DOCK11, DPH5, DQX1, DRAM1, DRD1, DSG3, DSN1, DUOX2, DUOXA2, DUSP1, DUSP5, DZIP1L, EBP, ECM1, EDA2R, EFHC2, EFNA1, EFNA5, EGLN3, EGR1, EHF, EIF2S2, EIF2S3, EIF3F, EIF3L, EIF4EBP1, ELK3, EMILIN1, EMP1, ENAH, ENC1, ENPP1, ENTPD7, EPB41L2, EPB41L3, EPB41L4A, EPHB2, EPHX2, EPRS1, ERN2, ERP27, ERV3-1, ESPL1, ETS2, ETV5, EXOC6B, FA2H, FABP1, FABP12, FABP7, FADS6, FAIM, FAM124B, FAM131B, FAM13A, FAM177B, FAM3B, FAM3C, FAM47E, FASLG, FAXDC2, FBXO25, FBXW10B, FBXW8, FCHSD2, FDPS, FER1L6, FGFBP1, FHL3, FLRT3, FLVCR1, FLVCR2, FMNL2, FMO5, FRMD3, FRRS1, FUCA1, FUOM, FXYD5, G6PC1, GAB2, GAL3ST1, GAS2L3, GASK1B, GCKR, GCNT4, GDPD1, GDPD2, GKN2, GLIS3, GLP1R, GNA14, GNL2, GPA33, GPAT3, GPC4, GPCPD1, GPR87, GPT2, GPX3, GRAMD1C, GRB10, GREB1L, GRIN2B, GRPEL2, GSAP, GSTM1, GSTM2, GSTM4, GSTM5, GSTO1, GTF2IRD2B, GUCA2B, GYG2, H1-2, H3C10, H4C13, H4C4, H6PD, HACD3, HACL1, HAS3, HERPUD1, HHLA2, HIF1A, HINT2, HIP1, HK2, HLA-DRB5, HMGCS2, HMOX1, HNF1B, HNRNPA1L2, HOXA5, HPGD, HPRT1, HSCB, HSD17B11, HSPA12A, HSPA9, HSPG2, HTATIP2, HUNK, IARS1, ID1, ID3, IDE, IDI1, IFI16, IFI27, IFNE, IFRD1, IFT38, IGFBP4, IL17RB, IL1B, IL1R2, IL22RA1, IL2RG, IL32, IL6R, IL7, ILF3, INHBB, INPP4B, INSIG1, IPMK, IRAK2, IRF8, ITLN1, IVD, JDP2, JMY, KCNH2, KCNJ13, KCNK15, KCNN4, KCNQ1, KCNS3, KIAA1549, KIF21B, KIF26B, KIF2A, KLHL23, KLK1, KLK7, KNG1, LAMB1, LAMC1, LARS1, LCN2, LDLRAD3, LEAP2, LHX2, LIFR, LIN52, LIN7A, LRIF1, LRIG1, LRIG2, LRIG3, LRP4, LRPPRC, LRRC3, LRRC31, LRRC37A, LRRC66, LRRN1, LRRN4, LRRTM1, LTB, LTO1, LZTFL1, MACROH2A2, MAGED1, MAL, MALL, MAP2K6, MBOAT2, MCCC1, MCCC2, MCF2L, MDM2, MEP1A, MEP1B, METAP1D, MGAM, MIA2, MIER3, MMP1, MMP12, MMP28, MOB1B, MOCOS, MOGAT2, MOGAT3, MORN5, MR1, MRAS, MROH8, MS4A10, MS4A8, MSMB, MT1X, MTA1, MTHFD1L, MTHFD2, MTM1, MTSS2, MTTP, MTX3, MUC6, MVD, MXD1, MXRA5, MYB, MYO10, MYO1A, MYO1B, NAAA, NAALADL2, NAB1, NACA2, NARS1, NAT2, NCKAP5, NDRG1, NEIL2, NEK10, NEK2, NFE2L3, NFIA, NFIC, NFIX, NHERF4, NHS, NIBAN1, NIPAL1, NME5, NMUR2, NOA1, NOB1, NOXO1, NPIPA1, NPL, NPY5R, NT5E, NUDT3, NUDT6, NUP133, NYNRIN, OASL, OAT, OPN3, OR10W1, OR1N1, OSBPL9, OSTM1, OTC, OTOP3, OTUB2, P2RY1, P3H2, P4HA1, PADI2, PAG1, PAQR7, PARM1, PARP15, PCCA, PCDHB10, PCDHGC3, PCK1, PCK2, PCM1, PCSK5, PDCD11, PDLIM1, PDLIM2, PDZK1IP1, PEPD, PER3, PFKFB4, PHC1, PHGDH, PHGR1, PHLPP2, PIGL, PIGR, PIK3R1, PITPNC1, PKIB, PLA2G12B, PLAAT2, PLAC8, PLAGL1, PLEKHB1, PLK2, PLOD2, PMM1, PNMA1, PNP, POC5, POFUT4, POLR1A, PON3, POU2AF3, PPP1R12B, PPP1R1B, PPP3CA, PRAP1, PRKAB1, PRKAR1B, PRKCG, PROCR, PRPF40B, PRSS2, PRSS55, PRXL2C, PSAT1, PSCA, PSD3, PSPH, PSTPIP2, PTCD3, PTCHD1, PTCHD4, PTK7, PTPN12, PTPN14, PTPRB, PTPRG, PTPRM, PTPRR, PYCR1, R3HDM2, RAB15, RAB27A, RAB31, RAB3B, RAB6B, RAB8B, RABL2A, RAP1A, RAP1GAP2, RARB, RASA1, RASA4B, RBM3, RBP2, RBP4, RBPMS2, RCN1, RDH5, REEP3, REG3A, REG4, RELL1, REP15, REV3L, RFC2, RFX3, RGL1, RGMB, RHBDL2, RHOBTB3, RHOF, RHOQ, RHPN2, RIN3, RNASE1, RNF130, RNF144B, RNF186, RNF20, RNFT1, ROBO1, ROCK2, ROR1, RPS6KA2, RRH, RRN3, RSL1D1, SAA1, SAA2, SAMD8, SAMD9, SCIN, SCMH1, SCRN1, SDAD1, SDC3, SDR16C5, SEC23A, SECTM1, SEMA3C, SEMA3E, SEMA5A, SEMA6C, SERPINA3, SERPINB7, SERPINI1, SESN2, SFRP5, SH2B3, SH2D7, SHC3, SHMT2, SI, SLC10A5, SLC11A2, SLC12A2, SLC13A2, SLC15A1, SLC16A3, SLC16A5, SLC1A4, SLC1A5, SLC20A1, SLC22A3, SLC23A3, SLC25A36, SLC26A3, SLC26A4, SLC27A2, SLC28A1, SLC2A1, SLC2A14, SLC2A2, SLC2A5, SLC31A2, SLC34A2, SLC35D1, SLC35F2, SLC36A1, SLC38A1, SLC38A2, SLC38A4, SLC38A7, SLC39A10, SLC3A1, SLC3A2, SLC40A1, SLC43A1, SLC46A1, SLC4A7, SLC5A4, SLC6A4, SLC6A8, SLC6A9, SLC7A1, SLC7A11, SLC7A2, SLC7A3, SLC7A5, SLC7A6, SLC7A8, SLC7A9, SLC9A4, SLFN5, SLX1A, SMIM24, SMLR1, SMOC2, SMPD1, SMPDL3A, SNPH, SNRNP25, SNTB1, SOD3, SORBS2, SOX21, SPATA18, SPX, SRD5A2, SRGAP2C, SS18L2, SST, ST3GAL1, ST8SIA6, STARD4, STC2, STEAP1, STEAP1B, STING1, STK17B, STK32A, STRADB, STRIP2, STYK1, SULF2, SULT1A1, SULT1A4, SULT1B1, SULT1C3, SULT1E1, SUPT3H, SUPV3L1, SUSD2, SYBU, SYNGAP1, SYTL4, SYTL5, TAF1B, TAF4B, TANC2, TARS1, TAS2R50, TBC1D16, TBC1D19, TBL1X, TBL1Y, TCEA3, TDRD7, TEX15, TEX30, TFF1, TFF2, TGFBI, THBS2, THBS3, THRB, TIMM44, TK2, TM4SF5, TM6SF2, TMC6, TMCC3, TMEM117, TMEM120A, TMEM139, TMEM141, TMEM14A, TMEM150C, TMEM236, TMEM253, TMEM254, TMEM37, TMEM63A, TMEM65, TMOD1, TMPRSS3, TNFAIP2, TNFRSF10D, TNFRSF19, TNFSF12-TNFSF13, TNFSF13, TNKS, TNNT1, TOX, TP53, TP53BP1, TPD52L1, TPK1, TRAF5, TRANK1, TRIB3, TRIM22, TRIM40, TRPS1, TSC22D3, TSHZ2, TSLIG3B, TSPAN13, TSPAN5, TTC39C, TTR, TUBAL3, TUBE1, TUT4, UBE2E1, UBE2E2, UBE2Q2, UBLCP1, UGCG, UGT1A1, UGT2B10, UGT2B11, UGT2B28, ULBP3, UNC93A, USP2, USP27X, UST, VAMP8, VANGL2, VILL, VIPR1, VPS13C, VSIG2, VSTM5, VTN, VWA2, WARS1, WDR73, WDR74, WNK2, XKR9, XPNPEP2, XPOT, YARS1, YBX3, ZBTB47, ZC3H12A, ZC3H12C, ZDBF2, ZDHHC1, ZFAND1, ZHX2, ZMAT3, ZMIZ2, ZMYM2, ZNF136, ZNF181, ZNF25, ZNF254, ZNF358, ZNF391, ZNF415, ZNF423, ZNF488, ZNF532, ZNF618, ZNF703, ZNF805, ZNF827, ZRANB3

Column: 41551_2022_899_MOESM10_ESM.xlsx-Fig_3a-Unnamed_0
Genes (9): ABCC2, ABCG2, APOA1, APOB, APOC3, CD36, MOGAT2, MOGAT3, MTTP
